Paper: PMC7221091 (part 4 of 7)
Gene lists read by software from the paper's tables and supplementary files (Rummagene). Names were converted to human gene symbols, whatever the organism studied; row order is not kept.

Column: mmc6.xlsx-XChromosome-Unnamed_36
Caption: 1, indicating that primed hPSCs harbor an upregulated active X chromosome (Figure 4A and **Table S5**)  Table S5. RPKM of X-Linked and Autosomal Genes Used for X:A Ratio Analysis, Related to Figure 4
Genes (212): IRAK1 PABIR2 PRICKLE3 TIMM17B PGRMC1 NKRF FHL1 BEX4 PLP2 TCEAL1 VMA21 CRIPTO3 RTL8B GPRASP2 ZNF449 RLIM MCTS1 BCAP31 GPC4 PLS3 PRPS1 ZIC3 HTATSF1 TIMM8A USP11 NAP1L2 TMSB15A ARMCX3 SNX12 VBP1 TSPYL2 ARAF SLC6A8 SLC25A5 SPIN4 PHF6 GLA SLC38A5 NSDHL HCCS ATP6AP2 BEX5 HUWE1 ATP6AP1 TCEAL8 IDH3G TCEAL5 DKC1 LAGE3 PDZD4 PQBP1 FUNDC2 GPRASP1 ZXDB PLXNA3 CCDC120 HSD17B10 TAFAZZIN GPKOW PORCN BGN IGBP1 BEX2 TSR2 TCEAL9 ERCC6L CETN2 TSPAN6 UPF3B AGTR2 TMEM47 KCND1 OTUD5 SLC35A2 ARMCX6 UXT GDPD2 GLUD2 ZBTB33 PRDX4 ARMCX1 AIFM1 FAM3A MAGEB17 IRS4 NONO EFNB1 PDZD11 SAT1 GNG5B SMS STEEP1 RTL8A PDHA1 GSPT2 MAGED1 SLC7A3 NXT2 FLNA AMER1 PLP1 PGAM4 WDR13 ARMCX2 SLC10A3 OGT NUDT11 EOLA2 UBL4A PGK1 PJA1 ELK1 RBMX2 NAA10 DLG3 PRPS2 UBQLN2 FAM199X USP51 FTSJ1 SEPTIN6 HDAC6 NKAP HAPSTR2 MED12 UTP14A PRAF2 GRIPAP1 STK26 RPL36A HCFC1 MSN SMIM10L2B KCNE5 MMGT1 RTL5 MAGT1 RBM10 ITM2A ZNF711 HMGB3 RTL8C ACOT9 ZNF185 MORF4L2 TCEAL7 SMIM10L2A PNMA3 RBBP7 SMARCA1 BEX1 DUSP9 CSTF2 MAGED2 ZMYM3 RPL39 WDR45 RBMX LAMP2 PSMD10 C1GALT1C1 NDUFB11 PBDC1 FGD1 HNRNPH2 G6PD ZDHHC9 SOX3 NDUFA1 COX7B GABRQ APEX2 GDI1 EMD MID1IP1 SUV39H1 NUDT10 SSR4 BEX3 GNL3L RPL10 EBP UBE2A TFE3 RAB39B FOXO4 SOWAHD USP27X RNF113A OCRL MAGEH1 LDOC1 TMSB4X MPP1 TAF9B LAS1L PIM2 RBM3 RAP2C ARMCX5 FAM50A TIMP1 ARHGAP4 TCEAL4 CCDC22 CCNQ L1CAM YIPF6 MAP7D3 CUL4B TRO MAGEE1

Column: mmc6.xlsx-XChromosome-Unnamed_37
Caption: 1, indicating that primed hPSCs harbor an upregulated active X chromosome (Figure 4A and **Table S5**)  Table S5. RPKM of X-Linked and Autosomal Genes Used for X:A Ratio Analysis, Related to Figure 4
Genes (210): VMA21 ARHGAP4 GDI1 LAS1L OCRL NDUFA1 ARMCX1 RPL39 MCTS1 UXT BEX2 FLNA SPIN4 GLA ZNF711 PNMA3 FAM199X RPL36A GPRASP2 WDR45 MAGEH1 NUDT10 HNRNPH2 SOWAHD SUV39H1 AMER1 ZBTB33 BEX5 PDZD11 UTP14A APEX2 CCNQ SMARCA1 GPKOW FUNDC2 SNX12 PDZD4 TMSB4X UBE2A ELK1 RLIM KCND1 MED12 ITM2A NSDHL MORF4L2 HCCS USP51 OGT TSR2 TIMM17B FAM50A GPRASP1 HUWE1 NAA10 TCEAL5 SMS EBP SSR4 COX7B PHF6 OTUD5 TCEAL9 RTL8C LAGE3 PORCN WDR13 ARMCX2 HTATSF1 SEPTIN6 ZXDB RBM3 PLXNA3 PRPS1 CSTF2 BEX4 GRIPAP1 IGBP1 MAGEB17 SMIM10L2B MMGT1 SAT1 UPF3B ZNF449 PSMD10 PJA1 ZMYM3 UBQLN2 FTSJ1 ERCC6L STK26 ARMCX3 RBMX2 IRS4 YIPF6 MAGED1 GDPD2 PDHA1 SLC10A3 BGN RTL8A PRICKLE3 TCEAL8 AIFM1 GLUD2 L1CAM MAGED2 RTL8B RAB39B ZNF185 PGAM4 PQBP1 SLC25A5 DUSP9 HSD17B10 BEX1 HMGB3 USP11 RPL10 TIMM8A PLS3 PGRMC1 SOX3 PRAF2 CCDC22 STEEP1 RNF113A EMD TCEAL4 RTL5 FOXO4 NAP1L2 TCEAL7 ACOT9 ARMCX6 PLP2 TFE3 TAF9B NXT2 ATP6AP2 ARAF PBDC1 PRPS2 MAGEE1 SLC7A3 MAP7D3 RBM10 UBL4A BEX3 ZDHHC9 NONO NKAP NDUFB11 FAM3A CRIPTO3 FHL1 CCDC120 AGTR2 RBMX GNG5B ARMCX5 NKRF PRDX4 GNL3L PLP1 GABRQ DLG3 USP27X PIM2 LDOC1 C1GALT1C1 TIMP1 TMEM47 HCFC1 EOLA2 MID1IP1 NUDT11 SLC35A2 MSN KCNE5 RAP2C SLC6A8 TSPAN6 G6PD EFNB1 MAGT1 PABIR2 ZIC3 CUL4B MPP1 GSPT2 IRAK1 TCEAL1 PGK1 TSPYL2 CETN2 ATP6AP1 RBBP7 LAMP2 SMIM10L2A GPC4 BCAP31 VBP1 IDH3G TMSB15A DKC1 HDAC6 FGD1 SLC38A5 TRO

Column: mmc6.xlsx-XChromosome-Unnamed_39
Caption: 1, indicating that primed hPSCs harbor an upregulated active X chromosome (Figure 4A and **Table S5**)  Table S5. RPKM of X-Linked and Autosomal Genes Used for X:A Ratio Analysis, Related to Figure 4
Genes (155): VBP1 ARMCX2 PGRMC1 OGT TAF9B MED12 BEX1 MCTS1 MAGEH1 TCEAL7 RBBP7 HSD17B10 LAMP2 PORCN SUV39H1 UBL4A GDI1 RLIM ERCC6L CETN2 RTL8B TMSB4X HTATSF1 PLXNA3 RBM3 NUDT11 HMGB3 ZMYM3 FTSJ1 TIMM8A PDK3 EOLA2 TCEAL1 IDH3G SLC35A2 NDUFA1 PDZD4 ARMCX3 LAS1L SLC25A5 HPRT1 ARMCX1 TFE3 PQBP1 ATRX RGN TAFAZZIN EMD MMGT1 PLP1 FUNDC2 UBE2A BEX3 SPIN4 APOO PRAF2 CRIPTO3 USP11 RTL8A GPR50 CCDC160 LAGE3 SPIN2B SLC7A3 GNG5B ELK1 PDZD11 PIM2 SMS RTL8C FOXO4 RBMX NUDT10 TSPAN6 HNRNPH2 PRPS1 IGBP1 COX7B TSR2 DKC1 PGK1 RPL10 UBQLN2 NDUFB11 PDHA1 NAP1L2 TCEAL4 YIPF6 PRDX4 BEX4 MAGED2 CSTF2 VMA21 ZDHHC9 ZNF275 NXT2 NONO FLNA DCAF12L1 RPL39 CHST7 RNF113A APEX2 C1GALT1C1 SOX3 DYNLT3 RAB39B USP51 ITM2A SAT1 LDOC1 GLA PNMA3 BCAP31 SPIN2A UPF3B SSR4 GSPT2 EBP FAM50A ATP6AP2 MAGEE1 CCNQ HCFC1 SLITRK4 PJA1 BEX2 TRO SNX12 MID1IP1 CT83 PSMD10 ZIC3 ATP6AP1 UXT GABRQ TCEAL9 ZXDB NAA10 PBDC1 TIMP1 SLC6A8 TIMM17B MORF4L2 HCCS FAM3A PNMA6A RBM10 SLC10A3 TCEAL8 TMSB15A MAGED1 NSDHL TSPYL2 NBDY

Column: mmc6.xlsx-XChromosome-Unnamed_40
Caption: 1, indicating that primed hPSCs harbor an upregulated active X chromosome (Figure 4A and **Table S5**)  Table S5. RPKM of X-Linked and Autosomal Genes Used for X:A Ratio Analysis, Related to Figure 4
Genes (155): SLC35A2 HNRNPH2 APEX2 DKC1 PDZD4 SPIN2B RTL8B MAGED1 NSDHL SOX3 MID1IP1 RTL8C SPIN4 NDUFB11 ERCC6L SAT1 SLITRK4 HTATSF1 NDUFA1 HCCS PRDX4 USP51 SLC7A3 PBDC1 PQBP1 FAM3A PDK3 GPR50 TMSB4X VMA21 PNMA3 TCEAL9 HSD17B10 GNG5B ELK1 PIM2 PRAF2 RBM3 FTSJ1 ATP6AP2 ZMYM3 ZXDB HMGB3 TIMM8A NAP1L2 ZIC3 SPIN2A MED12 NONO CETN2 BEX4 CRIPTO3 NBDY LAMP2 TSPYL2 PSMD10 ATP6AP1 BEX1 ARMCX2 RAB39B SSR4 TCEAL4 FAM50A ITM2A CSTF2 IGBP1 PRPS1 RLIM C1GALT1C1 LAS1L BEX2 SLC25A5 DYNLT3 GDI1 PORCN MAGED2 RPL39 EOLA2 ARMCX1 TSPAN6 DCAF12L1 SUV39H1 SMS VBP1 UBL4A MORF4L2 GABRQ OGT NXT2 SLC10A3 PDZD11 PNMA6A NUDT11 TMSB15A CCDC160 COX7B PDHA1 ARMCX3 LAGE3 MAGEH1 EBP LDOC1 MAGEE1 PGRMC1 SLC6A8 TSR2 IDH3G NUDT10 TCEAL1 EMD RPL10 TIMP1 RBM10 PGK1 FUNDC2 ZDHHC9 GLA USP11 HPRT1 RNF113A SNX12 UBQLN2 BEX3 TAF9B TFE3 PJA1 TCEAL7 FOXO4 FLNA ATRX TIMM17B RGN PLP1 CHST7 CCNQ MMGT1 YIPF6 RTL8A F8A1 ZNF275 PLXNA3 RBBP7 APOO UPF3B UBE2A UXT NAA10 CT83 GSPT2 HCFC1 TCEAL8 TRO BCAP31 RBMX MCTS1

Column: mmc6.xlsx-XChromosome-Unnamed_42
Caption: 1, indicating that primed hPSCs harbor an upregulated active X chromosome (Figure 4A and **Table S5**)  Table S5. RPKM of X-Linked and Autosomal Genes Used for X:A Ratio Analysis, Related to Figure 4
Genes (149): SLC35A2 ZMYM3 GRIPAP1 GPC4 ATP6AP1 TIMM8A SLITRK4 TCEAL7 RTL8A PGK1 NUDT10 RBMX EOLA2 GPRASP2 ZIC3 THOC2 NONO TCEAL8 STK26 ITM2A TMSB4X PLS3 ARMCX1 LDOC1 RAB39B TAF9B CT83 ZNF182 HMGN5 PDHA1 RTL8C UPF3B ARMCX3 NAA10 HCCS PIM2 PDZD11 SLC25A5 RPL39 HTATSF1 RBM3 MAGEH1 PRDX4 PBDC1 APEX2 CRIPTO3 PRRG3 LAS1L GABRQ PJA1 SLC6A8 RBM10 BCAP31 ELK1 HSD17B10 EBP RBBP7 RLIM FHL1 UBE2A GNG5B NBDY NKRF SLC7A3 PQBP1 SAT1 BEX2 CCNQ CETN2 TFE3 FAM50A RBMX2 PSMD10 USP27X RPL10 HCFC1 UTP14A MCTS1 ARAF USP11 NXT2 RPL36A BEX4 TIMM17B IRS4 HNRNPH2 TSPAN6 USP51 TCEAL9 LAGE3 SNX12 MAGED2 GPKOW RNF113A NDUFA1 ATP6AP2 CCDC120 EMD GLA UBQLN2 SPIN4 PRPS2 SOX3 ERCC6L PIGA DKC1 UBL4A GSPT2 SMS HMGB3 ZDHHC9 GDI1 OTUD5 PRPS1 COX7B UXT VBP1 HPRT1 MMGT1 OGT TCEAL4 BEX1 NSDHL ARMCX2 YIPF6 WDR45 G6PD IGBP1 MORF4L2 NDUFB11 SMIM10L2A XIAP RAP2C TIMP1 VMA21 TRO FANCB NKAP TSR2 SSR4 POU3F4 MAGEE1 C1GALT1C1 BEX3 IDH3G NAP1L2 PGRMC1 CENPVL3 NUDT11

Column: mmc6.xlsx-XChromosome-Unnamed_43
Caption: 1, indicating that primed hPSCs harbor an upregulated active X chromosome (Figure 4A and **Table S5**)  Table S5. RPKM of X-Linked and Autosomal Genes Used for X:A Ratio Analysis, Related to Figure 4
Genes (150): HCFC1 NKRF NXT2 PRRG3 BEX1 CENPVL3 UXT EMD NBDY RAP2C RBMX ERCC6L ZIC3 UBQLN2 WDR45 NDUFB11 G6PD HPRT1 BEX3 PRDX4 ELK1 SMS USP51 ZMYM3 FANCB HMGB3 UTP14A TSR2 TCEAL8 MAGED2 SSR4 HSD17B10 GRIPAP1 BEX4 LDOC1 NUDT10 NSDHL SPIN4 DKC1 SLC25A5 STK26 EOLA2 MMGT1 EBP HCCS RTL8A TRO SAT1 SLC6A8 MAGEE1 PDZD11 RLIM PIGA IGBP1 APEX2 TIMP1 HNRNPH2 GSPT2 BCAP31 TCEAL7 THOC2 PDHA1 RPL36A SLITRK4 HTATSF1 RBM3 OGT ARAF PQBP1 CCDC120 POU3F4 CETN2 ARMCX2 GPKOW LAGE3 SOX3 RNF113A NDUFA1 TFE3 TIMM8A SLC35A2 CRIPTO3 PJA1 PRPS2 PRPS1 VMA21 PBDC1 NAA10 FHL1 IDH3G RBMX2 COX7B SMIM10L2A GABRQ TCEAL4 PGRMC1 TAF9B RPL39 ARMCX3 PSMD10 SNX12 ATP6AP1 USP11 GLA GPC4 FAM50A ARMCX1 RBBP7 PGK1 PLS3 TSPAN6 OTUD5 UBL4A GNG5B MAGEH1 BEX2 IRS4 RAB39B HMGN5 LAS1L NAP1L2 ZNF182 MCTS1 CT83 NONO GPRASP2 ATP6AP2 XIAP NUDT11 PIM2 RBM10 NKAP RPL10 TMSB4X UBE2A YIPF6 ITM2A GDI1 TCEAL9 RTL8C C1GALT1C1 USP27X TIMM17B MORF4L2 F8A1 VBP1 SLC7A3 CCNQ UPF3B ZDHHC9

Column: mmc6.xlsx-XChromosome-Unnamed_45; mmc6.xlsx-XChromosome-Unnamed_46
Caption: 1, indicating that primed hPSCs harbor an upregulated active X chromosome (Figure 4A and **Table S5**)  Table S5. RPKM of X-Linked and Autosomal Genes Used for X:A Ratio Analysis, Related to Figure 4
Genes (156): HNRNPH2 IRAK1 UBE2A BCAP31 ZMYM3 PDHA1 FUNDC2 RAB39B RBMX TSPAN6 APEX2 HTATSF1 CRIPTO3 NAP1L2 BEX2 SNX12 TIMM8A CETN2 BEX3 HCCS HCFC1 TCEAL4 RTL8A PLP2 RAP2C KCND1 TRO UBL4A ATP6AP2 TIMM17B TCEAL8 PABIR2 PRPS1 IDH3G ARMCX6 VBP1 LAGE3 EBP VMA21 NAA10 PJA1 UBQLN2 TCEAL1 IGBP1 RPGR BEX5 GNG5B SLC25A14 TCEAL9 NBDY RPL39 COX7B PBDC1 PLS3 NUDT11 PQBP1 RBBP7 RPL10 THOC2 ZNF711 GLA UPF3B CCDC120 RBMX2 ITM2A NDUFB11 TMSB4X PGRMC1 GSPT2 SAT1 MAGEH1 GPC4 MMGT1 UTP14A WDR13 USP11 ARMCX1 FTSJ1 RNF113A MAGED2 MAP7D3 NKRF MCTS1 TCEAL7 MAGED1 BEX1 DKC1 PRICKLE3 PSMD10 TMSB15A GDPD2 ZIC3 PIM2 ARMCX2 NONO RTL8C SPIN2B NDUFA1 FAM50A SSR4 NSDHL NKAP ERCC6L MAGT1 LAS1L SLC25A5 PDZD4 PDZD11 ELK1 OTUD5 RBM3 PRDX4 ARAF FAM47A YIPF6 HMGB3 DCAF12L1 BEX4 GPRASP2 SMIM10 SMS UXT XIAP SLC7A3 GRIPAP1 RBM10 CCNQ PORCN SLC6A8 FLNA PGK1 TIMP1 GNL3L FHL1 PLP1 OGT WDR45 TSR2 ATP6AP1 KIF4A EOLA2 FGF16 EMD ZXDB RLIM SLC35A2 LDOC1 TAF9B PRPS2 CSTF2 HSD17B10 MORF4L2 PABPC1L2A C1GALT1C1 HPRT1 NUDT10

Column: mmc6.xlsx-XChromosome-Unnamed_48
Caption: 1, indicating that primed hPSCs harbor an upregulated active X chromosome (Figure 4A and **Table S5**)  Table S5. RPKM of X-Linked and Autosomal Genes Used for X:A Ratio Analysis, Related to Figure 4
Genes (141): UBL4A FAM3A UBQLN2 FUNDC2 NDUFB11 COX7B TCEAL4 HMGN5 PIM2 BCAP31 DYNLT3 PBDC1 UBE2A RLIM DKC1 PORCN NAP1L2 MAGEB1 HMGB3 ZDHHC9 UPF3B RBMX2 SNX12 GLA BEX2 RBBP7 PGK1 SLC25A5 GDI1 TFE3 HNRNPH2 IDH3G MORF4L2 ELK1 TRO ZMYM3 OTUD5 ARAF BEX1 EOLA2 ARMCX3 SMS HSD17B10 ZNF275 YIPF6 TCEAL9 RTL8B CETN2 PLS3 PDZD11 PRRG3 BEX4 SLC7A3 TCEAL7 UXT CUL4B MMGT1 PRPS1 MID1IP1 VBP1 FTSJ1 PDHA1 RPL10 TMSB4X NAA10 TAF9B GPC4 MAGED1 ATP6AP1 SLC10A3 RTL8A LAGE3 IRAK1 TIMM8A ERCC6L OGT TCEAL8 LAS1L MAGED2 GNL3L VCF2 RBM3 USP11 MAGEH1 ITM2A NUDT10 HCFC1 STK26 PSMD10 ZXDB RBM10 SLC38A5 HCCS GSPT2 UTP14A SSR4 C1GALT1C1 NKAP MCTS1 NUDT11 SAT1 PNMA3 RTL8C VMA21 ARMCX5 CRIPTO3 EBP LDOC1 TSPAN6 FHL1 RAP2C NDUFA1 ZIC3 DCAF12L1 MBTPS2 TMSB15A PLP2 FLNA SOX3 ATP6AP2 SLC35A2 RBMX ARMCX1 TIMP1 EMD ARMCX2 PRDX4 SMIM10L2A SLITRK4 USP51 SLC6A8 CSTF2 RNF113A NONO TIMM17B TSR2 PGRMC1 HPRT1 PRPS2 HTATSF1 BEX3

Column: mmc6.xlsx-XChromosome-Unnamed_49
Caption: 1, indicating that primed hPSCs harbor an upregulated active X chromosome (Figure 4A and **Table S5**)  Table S5. RPKM of X-Linked and Autosomal Genes Used for X:A Ratio Analysis, Related to Figure 4
Genes (142): HMGN5 TSPAN6 RNF113A PRPS1 MAGEB1 TIMP1 MBTPS2 MCTS1 SLC25A5 ZMYM3 ZIC3 PIM2 NAP1L2 CUL4B FAM3A SLC38A5 LAS1L NAA10 CRIPTO3 MAGED2 LDOC1 PLP2 UBE2A RBM10 ITM2A HPRT1 UTP14A MID1IP1 DKC1 USP11 CSTF2 VCF2 NUDT11 ZNF275 EOLA2 RBBP7 PDHA1 SSR4 TIMM17B BCAP31 FHL1 COX7B SLC7A3 PGRMC1 FLNA FUNDC2 GLA PORCN F8A1 TAF9B PRPS2 SLC6A8 FTSJ1 ATP6AP1 PRRG3 SMS TMSB4X HSD17B10 ELK1 SLC10A3 VBP1 HCCS RAP2C IRAK1 UPF3B ZXDB RTL8A BEX4 UXT TCEAL7 SOX3 HMGB3 SLITRK4 CETN2 ERCC6L RTL8B RBMX STK26 RBMX2 MORF4L2 PLS3 ARAF GSPT2 TFE3 GNL3L EBP NONO EMD NUDT10 BEX3 TSR2 MAGEH1 SAT1 PRDX4 PNMA3 OGT ARMCX1 VMA21 C1GALT1C1 UBL4A DYNLT3 MMGT1 GDI1 SLC35A2 NKAP IDH3G USP51 TRO PDZD11 NDUFB11 LAGE3 ATP6AP2 TIMM8A GPC4 MAGED1 RPL10 TCEAL4 RBM3 SMIM10L2A PBDC1 BEX1 HTATSF1 UBQLN2 TMSB15A TCEAL8 SNX12 YIPF6 ARMCX2 OTUD5 PGK1 ARMCX3 RLIM DCAF12L1 ARMCX5 NDUFA1 PSMD10 BEX2 TCEAL9 HCFC1 ZDHHC9 RTL8C HNRNPH2

Column: mmc6.xlsx-XChromosome-Unnamed_51
Caption: 1, indicating that primed hPSCs harbor an upregulated active X chromosome (Figure 4A and **Table S5**)  Table S5. RPKM of X-Linked and Autosomal Genes Used for X:A Ratio Analysis, Related to Figure 4
Genes (153): PBDC1 ARMCX3 SAT1 ITM2A FHL1 TIMM17B LAGE3 RNF113A ARMCX2 TCEAL1 PSMD10 HTATSF1 CCDC120 VMA21 PDZD11 ZNF275 ZIC3 HMGB3 ZXDA MAGEH1 BEX2 PJA1 NONO PABIR2 RTL8B ITGB1BP2 SLC25A14 GNG5B APEX2 ZNF711 XIAP NKRF VBP1 FTSJ1 DKC1 PGK1 PRDX4 FAM3A ATRX IRAK1 HCFC1 NKAP ATP6AP2 SMS RPL10 VCF2 SUV39H1 EOLA2 C1GALT1C1 SEPTIN6 NXT2 PLP1 YIPF6 PGRMC1 RBMX PIM2 LDOC1 CETN2 ZDHHC9 MORF4L2 SCML1 UBQLN2 ACOT9 HNRNPH2 TAF9B NAA10 PNMA3 USP11 COX7B TMSB15A NAP1L2 RTL8A UBL4A PDHA1 SNX12 MAGT1 HPRT1 IDH3G DYNLT3 GLA MAP7D3 SLC25A5 HCCS SH3BGRL ATP6AP1 RBMX2 PQBP1 MMGT1 UBE2A STK26 RAB39B TRO ELK1 BEX4 TIMM8A RPL36A PNMA6A NUDT10 UXT TSR2 UPF3B RLIM SLC35A2 TMSB4X LAMP2 FLNA RPL39 TCEAL4 MAGEE1 SLC7A3 FMR1 SLC6A8 NDUFB11 GSPT2 TFE3 SPIN2B TIMP1 WDR13 RBBP7 SLC38A5 TSPYL2 WDR45 MAGEE2 HSD17B10 TCEAL9 GPRASP2 BEX1 AIFM1 GABRQ PRPS2 UTP14A GNL3L OTUD5 EBP RBM3 CRIPTO3 PLS3 SSR4 MCTS1 MAGED2 ERCC6L TSPAN6 RTL8C GDI1 OGT ZMYM3 BEX3 ARMCX1 BCAP31 SOWAHD TCEAL8 EOLA1 EMD

Column: mmc6.xlsx-XChromosome-Unnamed_52
Caption: 1, indicating that primed hPSCs harbor an upregulated active X chromosome (Figure 4A and **Table S5**)  Table S5. RPKM of X-Linked and Autosomal Genes Used for X:A Ratio Analysis, Related to Figure 4
Genes (154): FTSJ1 ITM2A GABRQ GNL3L UXT PIM2 SAT1 MAGEE2 RBBP7 SSR4 DYNLT3 WDR13 IDH3G ZXDA ZMYM3 OGT MAGED2 MMGT1 TMSB15A DKC1 ERCC6L PLS3 USP11 HCFC1 LAGE3 TIMM8A PBDC1 WDR45 AIFM1 TMSB4X PLP1 NDUFB11 BCAP31 EOLA1 ATP6AP1 VBP1 PGRMC1 ATP6AP2 RNF113A GSPT2 MAGT1 XIAP TCEAL8 FHL1 TAF9B TCEAL9 APEX2 ATRX RBM3 BEX1 PRPS2 VMA21 EMD CETN2 ARMCX3 NONO PABIR2 BEX3 SCML1 TSPAN6 PQBP1 SLC25A5 RTL8B ACOT9 TCEAL4 ZNF711 RLIM SLC6A8 MCTS1 UBL4A MAGEE1 HSD17B10 YIPF6 HNRNPH2 ELK1 SLC35A2 ZDHHC9 PJA1 FAM3A LAMP2 LDOC1 NAA10 FLNA MAP7D3 ARMCX2 RPL10 BEX2 PDHA1 PNMA3 TIMP1 SMS EBP NAP1L2 PNMA6A TCEAL1 TIMM17B VCF2 OTUD5 NKRF FMR1 RPL36A UBQLN2 ZNF275 PRDX4 SPIN2B PGK1 HTATSF1 EOLA2 RBMX HPRT1 GLA SNX12 BEX4 SOWAHD STK26 HMGB3 MORF4L2 GDI1 SUV39H1 CCDC120 NXT2 ZIC3 UBE2A SEPTIN6 RTL8C TSPYL2 F8A1 SLC7A3 TRO SLC38A5 GPRASP2 TFE3 RTL8A PSMD10 C1GALT1C1 ARMCX1 UPF3B CRIPTO3 HCCS RBMX2 SLC25A14 RAB39B MAGEH1 NKAP NUDT10 ITGB1BP2 IRAK1 TSR2 PDZD11 GNG5B RPL39 UTP14A SH3BGRL COX7B

Column: mmc6.xlsx-XChromosome-Unnamed_54
Caption: 1, indicating that primed hPSCs harbor an upregulated active X chromosome (Figure 4A and **Table S5**)  Table S5. RPKM of X-Linked and Autosomal Genes Used for X:A Ratio Analysis, Related to Figure 4
Genes (149): PGK1 LAS1L BEX5 EMD HCFC1 TCEAL2 VCF2 IDH3G NAP1L2 PDHA1 IRAK1 UXT SSR4 MAGEH1 FTSJ1 RBMX STK26 BEX2 TFE3 NUDT10 CSTF2 NKAP HAPSTR2 PLP1 EBP CRIPTO3 TMSB15A SOWAHD GDI1 SLITRK4 UTP14A SOX3 SMS TSR2 RAP2C AIFM1 NDUFB11 PABIR2 ERCC6L BEX3 GPKOW ELK1 PBDC1 TCEAL9 TAF9B PDZD11 TCEAL7 SPIN4 MCTS1 ZDHHC9 SLC38A5 TIMM8A RPL39 BEX4 RBBP7 GPRASP2 RLIM BEX1 LDOC1 VMA21 TCEAL1 ZMYM3 HTATSF1 RTL8C HCCS ARMCX6 ARMCX3 IRS4 SLC6A8 PLP2 ARX RBM3 NDUFA1 ATP6AP2 PIM2 UPF3B SAT1 LAGE3 COX7B MAGEE1 NKRF RBM10 PDZD4 NAA10 UBQLN2 PRPS2 RPL10 NSDHL SLC35A2 SLC25A5 PRDX4 MORF4L2 HNRNPH2 PGRMC1 OGT DUSP9 CETN2 BCOR NONO TCEAL4 MAGED1 ZIC3 RNF113A DYNLT3 MAGIX ARMCX2 RBMX2 FAM199X TIMP1 MAGED2 ITGB1BP2 GSPT2 FHL1 GLUD2 XIAP DKC1 ATP6AP1 HSD17B10 TMSB4X ACOT9 SPIN2B USP11 PLS3 SMIM10 RPL36A RTL8A PRPS1 TIMM17B SNX12 BCAP31 PJA1 C1GALT1C1 RAB39B KCNE5 HPRT1 VBP1 FUNDC2 UBE2A UBL4A PSMD10 TSPAN6 GLA TCEAL8 YIPF6 SLC7A3 HMGB3 GRIPAP1 NXT2 NUDT11

Column: mmc6.xlsx-XChromosome-Unnamed_55
Caption: 1, indicating that primed hPSCs harbor an upregulated active X chromosome (Figure 4A and **Table S5**)  Table S5. RPKM of X-Linked and Autosomal Genes Used for X:A Ratio Analysis, Related to Figure 4
Genes (148): UTP14A SSR4 RLIM UBL4A SLC35A2 TIMP1 KCNE5 SNX12 IRAK1 RNF113A ZMYM3 PIM2 RTL8C HCFC1 MCTS1 ZDHHC9 PGK1 SMS SLC7A3 TCEAL2 NSDHL MAGIX TCEAL4 AIFM1 RBM10 NUDT10 SLC25A5 TCEAL9 FHL1 PDZD4 TCEAL8 IDH3G PLS3 PLP1 NDUFB11 OGT SLITRK4 MAGEE1 PBDC1 PABIR2 TMSB4X BEX1 HSD17B10 GDI1 GPKOW TIMM8A HPRT1 TSPAN6 MORF4L2 SPIN2B MAGED2 CETN2 CRIPTO3 SLC6A8 SMIM10 RPL10 PRPS2 BCAP31 FUNDC2 GLUD2 GRIPAP1 HCCS ARMCX3 FTSJ1 HNRNPH2 C1GALT1C1 LAS1L RAB39B SPIN4 MAGEH1 UPF3B FAM199X HMGB3 UBQLN2 RPL39 TCEAL1 RTL8A SAT1 SOWAHD LDOC1 BEX4 ITGB1BP2 ERCC6L NAP1L2 PDHA1 RBMX2 DKC1 YIPF6 PRDX4 PGRMC1 PLP2 RBM3 ARX PJA1 BEX5 USP11 ARMCX2 ATP6AP1 IRS4 NUDT11 GLA VCF2 PRPS1 MAGED1 BCOR SOX3 VMA21 BEX3 NONO DUSP9 SLC38A5 DYNLT3 COX7B NAA10 HTATSF1 EBP ACOT9 RPL36A STK26 CSTF2 GSPT2 RBBP7 NKRF PSMD10 ATP6AP2 TAF9B NXT2 NDUFA1 BEX2 VBP1 TFE3 XIAP ELK1 LAGE3 ARMCX6 RAP2C UXT TIMM17B ZIC3 GPRASP2 RBMX TMSB15A EMD TCEAL7 TSR2 PDZD11 NKAP UBE2A

Column: mmc6.xlsx-XChromosome-Unnamed_57
Caption: 1, indicating that primed hPSCs harbor an upregulated active X chromosome (Figure 4A and **Table S5**)  Table S5. RPKM of X-Linked and Autosomal Genes Used for X:A Ratio Analysis, Related to Figure 4
Genes (164): BEX3 DKC1 SOX3 PRPS1 PNMA6F BEX4 PABIR2 APOO PDZD11 FAM50A WDR45 TCEAL9 TCEAL5 RGN FUNDC2 FAM3A PIM2 TIMM8A TMSB4X TMSB15A NDUFA1 POU3F4 PJA1 ARMCX3 UBQLN2 SLC25A5 UBL4A CCDC160 KLHL34 ZXDB ELK1 RTL8B UXT GLA EBP HNRNPH2 OGT PLS3 IRAK1 STK26 TAFAZZIN ZIC3 PGRMC1 NKAP RBM3 PRPS2 SLC6A8 MAGED2 CSTF2 EMD RPL39 TRO MAGEH1 TIMP1 SLC7A3 GSPT2 CETN2 PLP2 FGF16 SLC35A2 NAA10 BEX1 TSC22D3 CCDC120 SNX12 MCTS1 UTP14A USP11 TIMM17B TCEAL4 HCCS ACOT9 SMS MAP7D3 FHL1 ARAF BCAP31 ZMYM3 GPC4 SSR4 COX7B HCFC1 UPF3B TFE3 TSR2 RBMX2 LDOC1 NBDY SLC10A3 WDR13 ATP6AP2 NDUFB11 BEX2 PQBP1 PNMA3 RBMX TAF9B HMGB3 LPAR4 RTL8C EOLA2 RNF113A CRIPTO3 PRDX4 FLNA BEX5 GNG5B HSD17B10 C1GALT1C1 LAS1L RAB39B NUDT10 UBE2A PSMD10 VBP1 FAM199X SEPTIN6 IGBP1 GPRASP2 NONO RBM10 RPL10 TCEAL8 ARMCX2 MOSPD2 ZDHHC9 PLP1 USP51 RAP2C SLC9A6 RTL8A TCEAL7 SPIN4 RBBP7 ITM2A SAT1 TSPAN6 FTSJ1 GDI1 TMEM35A RLIM SH3BGRL RPA4 ZNF711 MMGT1 HTATSF1 PDHA1 NUDT11 PGK1 SMARCA1 PBDC1 ARMCX6 DCAF12L1 VCF2 MAGT1 MORF4L2 HPRT1 VMA21 XIAP YIPF6 IDH3G LAGE3 TCEAL1 APEX2

Column: mmc6.xlsx-XChromosome-Unnamed_58
Caption: 1, indicating that primed hPSCs harbor an upregulated active X chromosome (Figure 4A and **Table S5**)  Table S5. RPKM of X-Linked and Autosomal Genes Used for X:A Ratio Analysis, Related to Figure 4
Genes (164): RLIM FAM50A VBP1 PGRMC1 TCEAL4 TMEM35A FUNDC2 EOLA2 ARMCX3 PNMA6F FAM3A BEX3 BEX2 ITM2A TCEAL1 CSTF2 FLNA PDHA1 TCEAL5 RNF113A UBE2A POU3F4 TMSB4X WDR45 ZXDB SH3BGRL EMD HCFC1 TCEAL9 SLC25A5 RAP2C PBDC1 TRO ACOT9 RPL39 SEPTIN6 ZDHHC9 UBQLN2 DCAF12L1 MAGT1 MORF4L2 RBMX FGF16 MAGEH1 ZNF711 SLC9A6 NUDT11 GLA DKC1 PSMD10 C1GALT1C1 RAB39B RTL8A TSPAN6 TFE3 SLC6A8 ARAF CCDC120 GNG5B FHL1 NONO UPF3B APOO TIMP1 IDH3G UTP14A TMSB15A HNRNPH2 CCDC160 TCEAL8 F8A1 IRAK1 OGT RPL10 CETN2 FTSJ1 IGBP1 RGN ZIC3 HMGB3 GPC4 SNX12 BEX4 ZMYM3 RTL8B RBMX2 MMGT1 TCEAL7 PABIR2 MOSPD2 SLC35A2 ARMCX2 LPAR4 RBM10 LAS1L MCTS1 PLP2 ELK1 CRIPTO3 ARMCX6 WDR13 COX7B GSPT2 LDOC1 PQBP1 SAT1 MAP7D3 TSC22D3 SLC7A3 BCAP31 SPIN4 LAGE3 HTATSF1 UXT RTL8C UBL4A TIMM8A PRPS2 EBP RBM3 HPRT1 SMARCA1 MAGED2 FAM199X YIPF6 BEX1 SLC10A3 KLHL34 TSR2 GPRASP2 RPA4 APEX2 SMS SSR4 STK26 PNMA3 PGK1 PLP1 XIAP VMA21 RBBP7 USP11 BEX5 PLS3 ATP6AP2 HSD17B10 SOX3 NKAP HCCS PJA1 NUDT10 NDUFB11 TIMM17B PRPS1 USP51 NDUFA1 VCF2 GDI1 PDZD11 NAA10 NBDY PRDX4 TAF9B PIM2

Column: mmc6.xlsx-XChromosome-Unnamed_60
Caption: 1, indicating that primed hPSCs harbor an upregulated active X chromosome (Figure 4A and **Table S5**)  Table S5. RPKM of X-Linked and Autosomal Genes Used for X:A Ratio Analysis, Related to Figure 4
Genes (153): PSMD10 TIMM8A ARMCX6 SSR4 KCNE5 ARMCX2 CT83 SLC7A3 FAM50A HNRNPH2 GPKOW NAA10 PABIR2 HDAC6 GLA NAP1L2 RTL8C RGN FTSJ1 PIM2 ERAS EMD MAGEE2 RBM10 RPL39 STK26 USP11 SNX12 HMGB3 RBBP7 UBE2A UBL4A NKAP RBMX FLNA PLS3 TCEAL9 TSPAN6 NDUFB11 NDUFA1 IGBP1 UBQLN2 ARAF MAGED2 ZNF275 RLIM TIMM17B TRO LAGE3 IRAK1 BEX2 USP51 GDI1 CCDC160 GRIPAP1 RTL8A SLC25A5 PRDX4 TCEAL7 MCTS1 CRIPTO3 PLP1 GNG5B GSPT2 TCEAL8 DCAF12L1 RNF113A HCCS RBMX2 LDOC1 UTP14A LAS1L RPGR SMIM10L2A BEX4 ATP6AP1 PRAF2 USP27X PRPS2 BCAP31 TCEAL1 VCF2 ATP6AP2 FUNDC2 BEX3 ZIC3 CCDC120 VMA21 GPR143 RBM3 DYNLT3 MAGEH1 SLC35A2 EOLA2 GNL3L DKC1 RAP2C PRRG3 UXT HCFC1 TIMP1 RPL36A MORF4L2 RPL10 NUDT10 C1GALT1C1 TCEAL4 OGT PDZD11 HPRT1 GABRQ TFE3 APOO SAT1 HSD17B10 CETN2 ZMYM3 RTL8B IDH3G FHL1 NONO SLC6A8 EBP SLC10A3 BEX1 SPIN4 ZFP92 XIAP UPF3B ITM2A TAF9B POU3F4 TMSB4X MAP7D3 SMS PGRMC1 MMGT1 ARMCX3 PQBP1 ARMCX1 VBP1 COX7B PBDC1 NUDT11 THOC2 TSR2 SERTM2 HTATSF1 GDPD2 PGK1 PDHA1 YIPF6 PLP2

Column: mmc6.xlsx-XChromosome-Unnamed_61
Caption: 1, indicating that primed hPSCs harbor an upregulated active X chromosome (Figure 4A and **Table S5**)  Table S5. RPKM of X-Linked and Autosomal Genes Used for X:A Ratio Analysis, Related to Figure 4
Genes (154): PDHA1 SLC10A3 TCEAL4 USP11 NKAP GDI1 RTL8B CT83 TRO MAGED2 NAP1L2 TIMM8A GPKOW ARAF USP51 PGRMC1 TAF9B SLC6A8 C1GALT1C1 ARMCX1 ZIC3 FTSJ1 UBL4A TSR2 LAS1L TFE3 UBE2A HCFC1 UTP14A RPL36A RPGR FUNDC2 HPRT1 PABIR2 THOC2 ARMCX2 ATP6AP1 PSMD10 TMSB4X SNX12 GRIPAP1 ZMYM3 HNRNPH2 MAGEE2 HSD17B10 NDUFA1 PIM2 SMS MMGT1 TCEAL9 PBDC1 GNL3L BEX1 KCNE5 GSPT2 SMIM10L2A RBM3 MAGEH1 ZFP92 CRIPTO3 TIMM17B ATP6AP2 RBM10 RLIM SERTM2 RTL8A FHL1 PRPS2 RBMX GPR143 PDZD11 NUDT10 EBP DKC1 FLNA SSR4 TSPAN6 HMGB3 GABRQ XIAP MORF4L2 TCEAL7 GNG5B IGBP1 SLC25A5 NAA10 USP27X SAT1 BEX4 GLA NUDT11 RNF113A OGT COX7B MCTS1 VMA21 PQBP1 IRAK1 ERAS STK26 TCEAL1 VBP1 BEX2 YIPF6 RTL8C RPL39 VCF2 PLP1 BEX3 NDUFB11 SLC7A3 EOLA2 ITM2A RBMX2 PLS3 CCDC120 EMD PRAF2 UXT DCAF12L1 HTATSF1 RBBP7 APOO CCDC160 LAGE3 PGK1 ZNF275 CETN2 PRDX4 NONO PLP2 UBQLN2 IDH3G MAP7D3 GDPD2 PRRG3 RPL10 LDOC1 BCAP31 TCEAL8 RAP2C HDAC6 HCCS SLC35A2 POU3F4 DYNLT3 ARMCX6 ARMCX3 SPIN4 UPF3B RGN FAM50A TIMP1 F8A1

Column: mmc6.xlsx-XChromosome-Unnamed_63
Caption: 1, indicating that primed hPSCs harbor an upregulated active X chromosome (Figure 4A and **Table S5**)  Table S5. RPKM of X-Linked and Autosomal Genes Used for X:A Ratio Analysis, Related to Figure 4
Genes (205): SLC7A3 FTSJ1 ARHGAP4 MED12 PABIR2 RPL36A AMER1 MSN CCDC22 SOWAHD PNMA3 G6PD HMGB3 NUDT11 RTL8C BEX1 MAGED2 NONO RBM3 GNL3L PQBP1 TSPAN6 LDOC1 HDAC6 BCOR HUWE1 STEEP1 PLS3 RTL8A RPL39 GRIPAP1 LAS1L FUNDC2 CRIPTO3 SPIN2B ATP6AP1 TAF9B NALF2 PSMD10 OGT MAGEH1 GDPD2 BCAP31 ARAF TAFAZZIN TCEAL2 FAM3A MID1IP1 MCTS1 AIFM1 PRDX4 KCNE5 PDHA1 PRPS1 GDI1 TRO RBBP7 DKC1 USP27X CCNQ PBDC1 RAB39B BEX5 SMS BEX3 IDH3G GLA NXT2 ARMCX5 TFE3 DCAF12L2 EOLA2 GSPT2 TCEAL1 RAP2C ERCC6L ARMCX3 APEX2 MORF4L2 ZDHHC9 UTP14A SPIN4 RPL10 LAGE3 PJA1 ZNF711 TSR2 MMGT1 HAPSTR2 SLC6A8 NLGN3 LPAR4 VMA21 HEPH SOX3 GPKOW RBMX USP51 LAMP2 GPRASP1 HTATSF1 BEX4 SUV39H1 USP11 MAGEE1 SLC25A5 NUDT10 COX7B WDR45 PDZD4 TIMM17B CSTF2 CCDC120 RTL5 HCCS L1CAM TCEAL8 CAPN6 YIPF6 WDR13 PNMA6A FMR1 SMIM10L2A SLC38A5 GPC4 NAP1L2 RBMX2 STK26 NDUFB11 IRS4 GLUD2 TSPYL2 SLC10A3 SMIM10 SMIM10L2B RBM10 ZXDB HCFC1 ZMYM3 SMARCA1 EMD FOXO4 GABRQ TCEAL4 ZBTB33 PGRMC1 TMEM47 ATP6AP2 ARMCX2 PLP1 ITM2A PORCN RTL8B CETN2 GPRASP2 MAGT1 CENPVL3 FLNA ARMCX1 TCEAL9 OCRL IRAK1 TIMM8A DLG3 NSDHL HNRNPH2 BEX2 SNX12 FAM199X ARMCX6 FAM50A UBE2A ZNF275 UBL4A MAGED1 CHST7 ELK1 TIMP1 NDUFA1 UXT PDZD11 PGK1 SAT1 SLC35A2 NAA10 PRAF2 ZIC3 TMSB4X PLP2 TMSB15A TCEAL7 PHF6 DCAF12L1 UBQLN2 SSR4 HSD17B10 PIM2 OTUD5 RNF113A VBP1 IGBP1 CUL4B EBP RLIM C1GALT1C1

Column: mmc6.xlsx-XChromosome-Unnamed_64
Caption: 1, indicating that primed hPSCs harbor an upregulated active X chromosome (Figure 4A and **Table S5**)  Table S5. RPKM of X-Linked and Autosomal Genes Used for X:A Ratio Analysis, Related to Figure 4
Genes (204): PDZD11 CENPVL3 SOWAHD L1CAM HMGB3 FAM50A MCTS1 GDPD2 TMSB4X ARMCX3 CCDC120 TIMM17B HDAC6 MAGEH1 UTP14A PABIR2 USP27X RTL8C RTL8B TSR2 TIMP1 ARAF LDOC1 OGT RAP2C NLGN3 BCAP31 MAGT1 MMGT1 BEX4 NAP1L2 SMIM10L2B ELK1 SSR4 GLUD2 SLC7A3 PGK1 CAPN6 KCNE5 TCEAL1 RBBP7 LAGE3 TMSB15A PIM2 ERCC6L SPIN4 ARMCX1 SMIM10 IGBP1 IRS4 STK26 FMR1 PJA1 PLS3 NUDT10 SMARCA1 SLC25A5 ITM2A HCCS PQBP1 GPRASP1 VMA21 DKC1 UBE2A RPL36A MAGED2 RBM10 RAB39B GSPT2 RPL39 SAT1 C1GALT1C1 TFE3 ARMCX5 VBP1 FAM3A PDHA1 AMER1 LPAR4 ARMCX6 GABRQ PDZD4 AIFM1 SMIM10L2A OTUD5 ZIC3 PRDX4 PSMD10 FLNA STEEP1 TCEAL9 DCAF12L2 PLP2 SNX12 TSPAN6 SLC10A3 CETN2 CSTF2 GRIPAP1 PORCN ZDHHC9 DLG3 NONO EMD MORF4L2 DCAF12L1 USP11 MAGEE1 GPKOW NXT2 TCEAL4 BEX2 SMS ZMYM3 TCEAL8 PBDC1 BCOR ZBTB33 APEX2 EBP TCEAL2 ATP6AP1 GDI1 GPC4 OCRL CCNQ TAF9B PNMA3 PRAF2 TIMM8A WDR45 NAA10 LAS1L UXT TCEAL7 NDUFB11 HEPH MSN MID1IP1 NUDT11 NALF2 UBL4A TSPYL2 RBMX2 PRPS1 SLC6A8 ARHGAP4 YIPF6 RBM3 LAMP2 IRAK1 WDR13 RTL8A SUV39H1 NDUFA1 SLC35A2 FUNDC2 COX7B TMEM47 SLC38A5 RLIM ZXDB MAGED1 ZNF275 FAM199X BEX3 RPL10 IDH3G SPIN2B FOXO4 HUWE1 CRIPTO3 HNRNPH2 ZNF711 TRO CCDC22 ARMCX2 BEX5 NSDHL EOLA2 HCFC1 USP51 GLA RNF113A PGRMC1 HSD17B10 BEX1 F8A1 PNMA6A CUL4B MED12 ATP6AP2 G6PD RBMX SOX3 RTL5 UBQLN2 FTSJ1 PHF6 CHST7 GPRASP2 HTATSF1 GNL3L PLP1

Column: mmc6.xlsx-XChromosome-Unnamed_66
Caption: 1, indicating that primed hPSCs harbor an upregulated active X chromosome (Figure 4A and **Table S5**)  Table S5. RPKM of X-Linked and Autosomal Genes Used for X:A Ratio Analysis, Related to Figure 4
Genes (206): FLNA TSPYL2 SLC6A8 HMGB3 STEEP1 MAGEH1 RTL8A LAS1L LPAR4 FAM50A BEX3 TFE3 USP27X EBP DCAF12L1 UBE2A FUNDC2 HDAC6 HTATSF1 FAM199X GPRASP2 MID1IP1 CETN2 NAA10 SLC10A3 ELK1 NSDHL RBM10 USP51 PLP2 NDUFB11 RPL39 DCAF12L2 KCND1 ZBTB33 USP11 GPC4 RTL8C SSR4 PDZD11 ZXDB PQBP1 UBQLN2 BCAP31 CCDC120 RPL10 TCEAL7 ERCC6L CAPN6 WDR45 ZIC3 KCNE5 RBMX2 TIMP1 SPIN4 CSTF2 EMD TRO RLIM PIGA HEPH TIMM17B SOWAHD PLS3 FTSJ1 NONO PRDX4 TMSB15A BEX5 IRAK1 GDI1 SMIM10L2B RTL5 BEX2 PNMA6A GABRQ RAB39B ARAF RBBP7 TAFAZZIN TMEM47 DKC1 PABIR2 BEX1 RAP2C FMR1 GLA PDZD4 GPKOW PRPS1 RPL36A HUWE1 BCOR ARMCX3 IRS4 TMSB4X SLC35A2 PSMD10 MORF4L2 TCEAL4 L1CAM PLP1 PGRMC1 OCRL TIMM8A LAMP2 ATP6AP1 SOX3 LAGE3 MAGEE1 FOXO4 TSR2 TCEAL9 APEX2 TCEAL8 SMS SPIN2B XIAP RBMX RBM3 STK26 BEX4 NALF2 ZNF711 PBDC1 ZNF275 YIPF6 WDR13 ARMCX2 HAPSTR2 TAF9B ITM2A TSPAN6 MAGT1 TCEAL1 NXT2 CCNQ EOLA2 IGBP1 IDH3G NAP1L2 SLC7A3 VBP1 TCEAL2 GSPT2 CRIPTO3 ZDHHC9 MED12 PHF6 VMA21 GRIPAP1 PORCN SMIM10L2A NUDT11 HCCS LDOC1 NUDT10 MMGT1 ARHGAP4 ATP6AP2 ZMYM3 PNMA3 SLC38A5 GDPD2 HNRNPH2 SMIM10 AIFM1 CENPVL3 CUL4B MAGED1 UXT HSD17B10 OTUD5 G6PD SNX12 C1GALT1C1 PRAF2 UTP14A MSN ARMCX1 COX7B PIM2 UBL4A PGK1 PDHA1 ARMCX6 MCTS1 PJA1 FAM3A SAT1 EFNB1 HCFC1 OGT SUV39H1 NDUFA1 AMER1 GNL3L CHST7 ARMCX5 RNF113A SLC25A5 MAGED2 CCDC22 DLG3 SMARCA1 RTL8B
